Paper: PMC8566969
Source: Rummagene, which extracts columns of genes from supplementary tables. Genes are given as human symbols even where the study used another organism, and not in the table's order.

Column: 41422_2021_581_MOESM11_ESM.xlsx-IUPHAR-BPS-target_gene_symbol; 41422_2021_581_MOESM11_ESM.xlsx-IUPHAR-BPS-target_ensembl_gene_id
Caption: in our SARS-CoV-2 vRNA interactome. Among a total of 5309 compounds (Supplementary information, Table **S5**)  Supplementary information, TableS5
Genes (5): ALDH2, GGCT, HSP90AB1, IDH2, PPIA

Column: 41422_2021_581_MOESM11_ESM.xlsx-DrugBank-Gene
Caption: in our SARS-CoV-2 vRNA interactome. Among a total of 5309 compounds (Supplementary information, Table **S5**)  Supplementary information, TableS5
Genes (43): ACO2, ACTB, ALDH18A1, ALDH2, ANXA2, COL1A1, COL3A1, CTSD, DCD, DDX39B, DDX5, DHCR7, EBP, EEF1A1, EIF4A1, ETFA, FADS2, HNRNPA2B1, HNRNPD, HNRNPH3, HNRNPK, HSP90AB1, HSPA8, HSPD1, IDH2, ITGB7, JUP, MDH2, PC, PCK2, PEBP1, PFN1, PPIA, PRDX1, S100A9, SFPQ, SHMT2, SRSF1, TGM1, TUBA1B, TUBB, TUBB2A, TUFM

Column: 41422_2021_581_MOESM11_ESM.xlsx-DrugCentral-Gene
Caption: in our SARS-CoV-2 vRNA interactome. Among a total of 5309 compounds (Supplementary information, Table **S5**)  Supplementary information, TableS5
Genes (6): ALDH2, DHCR7, IDH2, PPIA, TUBA1B, TUBB2A

Column: 41422_2021_581_MOESM11_ESM.xlsx-ChEMBLdb-gene
Caption: in our SARS-CoV-2 vRNA interactome. Among a total of 5309 compounds (Supplementary information, Table **S5**)  Supplementary information, TableS5
Genes (33): ACTB, ALDH2, ALYREF, ANXA2, DDX5, DHCR7, EBP, EEF1A1, EIF4A1, EIF4A3, ELAVL1, ETFA, ETFB, FADS2, H4C1, HNRNPA2B1, HNRNPC, HNRNPD, HNRNPH1, HSP90AB1, HSPA8, HSPD1, ITGB7, MDH2, NUCLEOLIN, PPIA, PRDX1, SRSF1, TGM1, TUBA1B, TUBB2A, TUFM, YBX1

Column: 41422_2021_581_MOESM10_ESM.xlsx-SARS-CoV-2_related_shRNA-Unnamed_1
Caption: Supplementary information, TableS4
Genes (25): ALDH2, CTSD, DDX17, DHCR7, DHX9, EIF4A1, ETFA, ETFB, GGCT, HSP90AB1, HSPA9, HSPD1, IDH2, IGF2BP1, MATR3, NONO, PCK2, PFN1, PPIA, RACK1, RBMX, SRSF1, SYNCRIP, TUBB, YBX1

Column: 41422_2021_581_MOESM10_ESM.xlsx-ZIKV_related_shRNA-Unnamed_1
Caption: Supplementary information, TableS4
Genes (26): AHCY, ALYREF, CTSD, DDX17, FUBP1, FUS, G3BP1, GGCT, GSDMA, IGF2BP1, MATR3, MSN, NPM1, PDIA6, PGK1, PPIA, PPIB, PURA, PURB, RBMX, RTRAF, SERBP1, SFPQ, SND1, VDAC1, YBX1

Column: 41422_2021_581_MOESM8_ESM.xlsx-SARS-Cov-2_interacting_protein-Gene
Caption: SARS-CoV-2 comprised a total of 143 human proteins (Fig. 2a, up; Supplementary information, Table **S2**)  Supplementary information, TableS2
Genes (140): ACAA2, ACO2, ACOT1, ACOT2, ACTB, AK3, ALDH18A1, ALDH2, ALYREF, ANXA2, ARF5, ATP5F1B, COL1A1, COL3A1, CS, CSTA, CTSD, DCD, DDX17, DDX39A, DDX39B, DDX5, DHCR24, DHCR7, DHX9, DSC1, DSG1, DSG4, EBP, EEF1A1, EIF4A1, EIF4A3, ELAVL1, ETFA, ETFB, FADS2, GGCT, GSTP1, H3-7, H4C1, HINT2, HNRNPA1, HNRNPA2B1, HNRNPA3, HNRNPAB, HNRNPC, HNRNPD, HNRNPDL, HNRNPH1, HNRNPH3, HNRNPK, HNRNPL, HNRNPM, HNRNPR, HNRNPU, HSP90AB1, HSPA8, HSPA9, HSPD1, HSPE1, IDH2, IGF2BP1, IGF2BP3, ITGB7, JUP, KHSRP, LAP3, LMNA, LRRC15, LSG1, LYZ, MATR3, MDH2, NCCRP1, NIPSNAP1, NONO, NPC1, NUCLEOLIN, PABPC1, PC, PCK2, PEBP1, PFN1, PIP, PKM, PLGRKT, PMPCB, POLDIP2, PPIA, PRDX1, PRDX3, PRSS1, PRSS3, PSPC1, PTBP1, PYCR1, RAB6B, RACK1, RALY, RBMX, RNH1, RPL14, RPL18A, RPL22, RPL27, RPL30, RPLP2, RPS14, RPS16, RPS3, RPS6, RPSA, S100A9, SARDH, SELENBP1, SERPINA12, SERPINB12, SERPINB4, SFPQ, SHMT2, SRSF1, SRSF2, SRSF3, SRSF9, SSBP1, SURF4, SYNCRIP, TADA2B, TGM1, TM9SF2, TMEM33, TRA2A, TUBA1B, TUBA1C, TUBB, TUBB2A, TUBB6, TUFM, UBC, YBX1

Column: 41422_2021_581_MOESM8_ESM.xlsx-EBOV_interacting_protein-Gene
Caption: SARS-CoV-2 comprised a total of 143 human proteins (Fig. 2a, up; Supplementary information, Table **S2**)  Supplementary information, TableS2
Genes (215): AHCY, ALDOA, ANKRD11, ANXA1, ANXA2, APOD, ARG1, ASAH1, ATP5F1A, AZGP1, BLMH, BYSL, CALML3, CANX, CASP14, CAT, CCDC15, CERS2, CIT, COL1A1, CPSF7, CST6, CSTA, CTSB, CTSD, CYB5R3, DDOST, DDX17, DDX21, DDX3X, DEFA1, DEGS1, DERL1, DGAT1, DHCR7, DHX9, DMBT1, DSC1, DSC3, EBP, ECM1, EIF6, ENO1, ERG28, FABP5, FADS1, FADS2, FASN, FBL, FKBP11, FLG, G6PC3, GANAB, GAPDH, GAPDHS, GGCT, GM2A, GSDMA, GTPBP4, H1-2, H1-5, H2AC12, H2BC5, H3-3B, H4C1, HACD3, HAL, HBA1, HNRNPA0, HNRNPA1, HNRNPA2B1, HNRNPAB, HNRNPC, HNRNPD, HNRNPH1, HNRNPL, HNRNPM, HNRNPR, HNRNPU, HSPA9, HSPB1, HSPD1, HSPE1, IGF2BP1, JAGN1, JUP, KPLCE, LACRT, LAMP1, LBR, LIN28B, LMF1, LORICRIN, LPCAT1, LPGAT1, LYZ, MAPKAP1, MATR3, MCTP1, MGST1, MGST2, MSMO1, MT-ATP6, MTCH2, MYH11, NCCRP1, NONO, NOP2, NPM1, NUCLEOLIN, PABPC1, PCCB, PFN1, PIGR, PIP, PKM, PKP1, PLBD1, PRDX3, PRKCSH, PRSS1, PSMA4, PSMA8, PSMB5, RAB6B, RACK1, RAN, RBM14, RBMX, ROR2, RPL10, RPL10A, RPL12, RPL13, RPL13A, RPL14, RPL15, RPL17, RPL18, RPL18A, RPL19, RPL22, RPL23, RPL24, RPL27, RPL27A, RPL29, RPL35, RPL36, RPL4, RPL6, RPL7, RPL7A, RPL8, RPS10, RPS16, RPS18, RPS2, RPS20, RPS25, RPS26, RPS3, RPS4X, RPS6, RPS9, RRBP1, RTN3, RTN4, S100A14, S100A7, S100A9, SBSN, SCGB1D2, SEC61B, SERPINA12, SERPINB12, SERPINB3, SFPQ, SLC12A4, SLC22A9, SLC25A17, SLC25A5, SLPI, SLURP1, SMR3B, SNRPD1, SNRPD3, SNRPN, SRSF1, SRSF10, SRSF3, SRSF7, SRSF9, SSR4, SYNCRIP, SYVN1, TBC1D2B, TGM3, THRAP3, TM7SF2, TMCO1, TMEM205, TMEM33, TMEM43, TMEM97, TMT1A, TOLLIP, TRAM1, TUBA1C, UBC, USP37, VDAC1, YBX1, YWHAZ, ZG16B

Column: 41422_2021_581_MOESM8_ESM.xlsx-ZIKV_interacting_protein-Gene
Caption: SARS-CoV-2 comprised a total of 143 human proteins (Fig. 2a, up; Supplementary information, Table **S2**)  Supplementary information, TableS2
Genes (172): ACTC1, ACTN1, AHCY, ALDOA, ALYREF, ANXA1, ARHGDIA, BLMH, CANX, CCN1, CDSN, CHD3, CLIC1, CTSD, DAD1, DDX17, DDX39B, DDX5, DDX6, DHX9, EEF2, EIF3B, EIF4A1, EIF4A3, EIF4H, ELAVL1, FAM120A, FAU, FMR1, FUBP1, FUS, FXR1, FXR2, G3BP1, G3BP2, GGCT, GSDMA, H2AZ1, H2BC11, HDLBP, HELZ2, HMGA1, HNRNPA0, HNRNPA1, HNRNPA2B1, HNRNPA3, HNRNPC, HNRNPD, HNRNPF, HNRNPH1, HNRNPH2, HNRNPH3, HNRNPK, HNRNPL, HNRNPM, HNRNPR, HNRNPU, HSP90AB1, HSP90B1, HSPA5, HSPA8, HSPA9, HSPD1, IGF2BP1, IGF2BP2, IGF2BP3, ILF3, LAMP1, LDHA, LMNA, LTF, MAP4, MATR3, MSN, MT-ATP6, MUCL1, NONO, NPM1, NUCLEOLIN, PCBP1, PDIA4, PDIA6, PFN1, PGK1, PPIA, PPIB, PRKCSH, PSMA1, PSMA7, PSMB5, PURA, PURB, RACK1, RAN, RBM14, RBMX, RPL11, RPL12, RPL13, RPL15, RPL18, RPL21, RPL22, RPL23, RPL23A, RPL26, RPL27, RPL27A, RPL3, RPL31, RPL34, RPL35, RPL36, RPL4, RPL6, RPL7, RPL7A, RPL8, RPS10, RPS13, RPS14, RPS16, RPS17, RPS18, RPS19, RPS2, RPS20, RPS23, RPS25, RPS26, RPS28, RPS3, RPS3A, RPS4X, RPS6, RPS9, RPSA, RRBP1, RTRAF, SARNP, SCGB1D2, SERBP1, SFPQ, SLC25A5, SND1, SNRPD2, SPATS2, SPATS2L, SRSF1, SRSF2, SRSF6, SSBP1, SSR4, SUMO2, SYNCRIP, SYPL1, TAF15, TCOF1, TGM2, TMEM263, TRIM25, TSLIG3A, TUBA1C, TUBB, UBC, UPF1, VCL, VDAC1, XRCC5, YBX1, YBX3, ZNF326

Column: 41422_2021_581_MOESM12_ESM.xlsx-Information-Protein
Caption: of candidate drugs against SARS-CoV-2, ZIKV, and EBOV (Supplementary information, Fig. S5a and Table **S6**)  Supplementary information, TableS6
Genes (9): ALDH2, CTSD, DHCR7, EIF4A1, ETFB, IDH2, PCK2, PPIA, TGM1
